Paper: PMC13612018
Gene lists read by software from the paper's tables and supplementary files (Rummagene). Names were converted to human gene symbols, whatever the organism studied; row order is not kept.

Column: v1.xml-Table_3-Gene_Locus
Genes (9): ADAM17, ATP6V1B2, CD151, CD163, CD28, GBP1, GBP5, MX1, USP18
